Paper: PMC3907913
Source: Rummagene, which extracts columns of genes from supplementary tables. Genes are given as human symbols even where the study used another organism, and not in the table's order.

Column: mgg30002-0030.nxml--Gene
Caption: of potentially disease-causing changes were present as heterozygotes in a number of cases (Table **3**)  List of candidate variants detected in NSHL groupGJB3UV2UV1–MYO7APCDH15d, hTMC1USH2ACDH23MYO15AGJB2eOTOFUV3
Genes (9): GJB3 CDH23 MYO7A TMC1 PCDH15 MYO15A USH2A GJB2 OTOF

Column: mgg30002-0030-sd6.docx-0-gene
Caption: Table of 19 human genes targeted for the nextgeneration sequencing. Additional exon(s) refers to the number of exons differing from the main isoform
Genes (19): ADGRV1 GJB2 GJB6 CDH23 USH1G WHRN PDZD7 PCDH15 VEZT OTOF USH2A CHM TMC1 TECTA CLRN1 GJB3 MYO15A MYO7A USH1C
